Paper: PMC8953761
Gene lists read by software from the paper's tables and supplementary files (Rummagene). Names were converted to human gene symbols, whatever the organism studied; row order is not kept.

Column: jcm-11-01605.nxml--Gene
Caption: in the low mutation count group was 6.1% (Fisher’s exact test p < 0.0001, **Table 5**)  Mutated genes with therapeutic interest in the high and low mutation count groups in ER-positive/HER2-negative breast cancer patients from METABRIC. In parentheses are percentagesDNA damage responseBRCA1BRCA2BRIP1ATRTotal (non-overlapping)PI3K/AKT/mTOR pathwayPIK3R1PTENAKT1Receptor tyrosine kinasesEGFRERBB2ERBB3
Genes (10): EGFR, BRIP1, PTEN, ATR, BRCA2, BRCA1, PIK3R1, ERBB3, ERBB2, AKT1
